Paper: PMC5617495
Gene lists read by software from the paper's tables and supplementary files (Rummagene). Names were converted to human gene symbols, whatever the organism studied; row order is not kept.

Column: oncotarget-08-62167.nxml--Gene
Caption: We next used the TCGA breast cancer RNAseq dataset [**2**]  Genes most significantly co-expressed with CENP-IaTPX2KIF4AKIF4BEXO1BUB1MCM10DEPDC1BERCC6LCENPAUBE2CFAM83DCCNA2DLG7MELKCDCA5TTKSPC25CDC2BUB1BCENPECCNB2CCNB1NCAPHARHGAP11AKIF23SHCBP1CEP55KIF20ANUSAP1RACGAP1
Genes (29): EXO1, UBE2C, DLGAP5, CCNB2, RACGAP1, BUB1B, KIF4B, NCAPH, MCM10, KIF4A, SPC25, TTK, ARHGAP11A, KIF23, CENPA, BUB1, TPX2, MELK, CCNB1, SACK1D, KIF20A, CDCA5, ERCC6L, SHCBP1, DEPDC1B, CCNA2, CEP55, NUSAP1, CENPE
